Paper: PMC5823658
Gene lists read by software from the paper's tables and supplementary files (Rummagene). Names were converted to human gene symbols, whatever the organism studied; row order is not kept.

Column: oncotarget-09-9415.nxml--Mutually_exclusive_genes_occurring_in_majority_3_or_greater_samples_assessed
Caption: mutations in progressors and non-progressors listed in parentheses: FBN3 (5,0), CIT (4,0), HECTD4 (4,0), COL**2**  Types of genes mutated in initial low grade urothelial tumors that progressedFBN3BAHCC1DOCK2CTNNA1HSPG2ICAM5POSTNUTRNCITATRMICAL3WDR4GTF3C1MAP4HDAC9HECTD4MOCOSTECPR2ENGASEC1orf112
Genes (23): ATP13A5 ATR BAHCC1 CIT COL22A1 CTNNA1 DOCK2 ENGASE FAM186A FBN3 FIRRM GTF3C1 HDAC9 HECTD4 HSPG2 ICAM5 MAP4 MICAL3 MOCOS POSTN TECPR2 UTRN WDR4

Column: oncotarget-09-9415.nxml--Unnamed_1
Genes (20): ATR BAHCC1 CIT CTNNA1 DOCK2 ENGASE FBN3 FIRRM GTF3C1 HDAC9 HECTD4 HSPG2 ICAM5 MAP4 MICAL3 MOCOS POSTN TECPR2 UTRN WDR4
